Source: Rummagene, which extracts columns of genes from supplementary tables. Genes are given as human symbols even where the study used another organism, and not in the table's order.

Genes (5): CTLA4 IDO1 CD47 CD274 LAG3
Column: JO2019-4325105.nxml--Unnamed_2

Paper: PMC6607732
